Source: Rummagene, which extracts columns of genes from supplementary tables. Genes are given as human symbols even where the study used another organism, and not in the table's order.

Genes (16): PCK1, UQCRH, LDHA, ENO2, UQCRC1, TKT, FBP1, G6PD, PGK1, PFKM, COXFA4L2, FH, NDUFS1, G6PC1, SLC2A1, PGAM1
Column: fcell-13-1664292.nxml-TABLE_1-Molecule

Genes (8): PLIN2, ACLY, SCD, SCARB1, FASN, ECHS1, CPT1A, CD36
Column: fcell-13-1664292.nxml-TABLE_2-Molecule

Genes (6): SLC1A5, TDO2, ASS1, IDO1, GLS, ARG2
Column: fcell-13-1664292.nxml-TABLE_3-Molecule

Paper: PMC12500641
